Paper: PMC8744299
Source: Rummagene, which extracts columns of genes from supplementary tables. Genes are given as human symbols even where the study used another organism, and not in the table's order.

Column: 13287_2021_Article_2676.nxml--Target_genes
Caption: Total RNA from 2D-cultured cells and 3D microtissues was extracted with TRIzol® reagent (**1**)  List of primer sequences used in this studyGAPDHBDNFVEGFIL-4IL-10IL-13
Genes (6): BDNF, GAPDH, IL10, IL13, IL4, VEGFA
